Paper: PMC7810561
Source: Rummagene, which extracts columns of genes from supplementary tables. Genes are given as human symbols even where the study used another organism, and not in the table's order.

Column: MSI2021-8825588.nxml--Target
Genes (7): PIAS3, ETS1, IL10, SMAD7, OGT, IL6, FOXO1
